Source: Rummagene, which extracts columns of genes from supplementary tables. Genes are given as human symbols even where the study used another organism, and not in the table's order.

Genes (7): FLT1 GDF11 KDR MSTN PECAM1 VEGFA VWF
Column: JCMM-24-8703-s001.docx-0-Gene
Caption: confluence and passed after dissociation with 0.25% Trypsin & 0.02% EDTA (Genom, China) (Figure **S1**)  Supplementary Material  Click here for additional data file

Paper: PMC7412688
